Source: Rummagene, which extracts columns of genes from supplementary tables. Genes are given as human symbols even where the study used another organism, and not in the table's order.

Genes (140): ITIH1, COLGALT1, PARK7, TLN1, DGKQ, SPACDR, H2AZ2, FN1, ITGB1, SERPINF2, COL12A1, CATSPERH, TRRAP, F13A1, ACTN4, SLC16A3, FGG, CPN1, YWHAZ, ART4, PGK1, ARAP2, THBS4, TPI1, CLTC, ADAMTS13, BASP1, YWHAE, GNB1, PLG, MIF, AHSG, FLNA, ARGLU1, LUM, AFP, AHCY, ITIH2, SERPINF1, SLC2A1, YWHAB, HSPA8, B2M, H1-6, ITGA3, KRT1, NHSL2, ANXA6, AMY2A, COL6A1, APOE, ACTB, EEF1A2, EEF2, CLEC20A, GSN, STARD13, C7, PITRM1, RAN, CHM, S100A11, COMP, OR2W3, FLNB, F2, UBAC2, VEPH1, ANXA2, MYL6, LGALS1, PZP, HSPA1L, TUBA1B, C5, ZNF480, NUCLEOLIN, LDHB, MFGE8, PTGFRN, KRT9, ITIH3, ACTN1, SERPINA7, ATP10A, C3, GNAI2, HSPE1, VTN, APOA1, KRT10, SYN1, C9, GC, HSP90AA1, CD59, HBD, LRP1, CLEC11A, H1-3, VIM, HBB, F10, HMCN1, RDH13, THBS1, TUBA4A, FGB, GAPDH, F5, APOB, GNG12, ALB, PPP6R3, HSP90AB1, C8B, ALDOA, MYH9, HSPB1, PIF1, FBLN1, FSCN1, H2BC5, BMS1, H2BC3, NME2, APOM, ANXA5, SERPINA1, A2M, ENO1, PRDX1, RUVBL2, MSN, AASDH, NRG1, ATP1A1, PKM, GLP2R, PGAM1
Column: fphar-05-00175.nxml--Symbol
Caption: Mass spectrometry analysis identified over 140 exosomal proteins, including cell-line specific exosomal proteins (Table **2**)  List of proteins identified in exosomes isolated from JEG-3 and HTR-8/SVneo cellsCOMMON PROTEINS IN EXOSOMES FROM JEG-3 and HTR-8/Svneo CELLSA2MACTBAHSGALBAPOEAPOMC3EEF2ENO1F5FGBFLNAFN1HSP90AA1HSPA8KRT1KRT10LDHBMSNPGK1PKMPZPTHBS1VEPH1YWHABYWHAEEXOSOMES FROM JEG-3 CELLSACTN1ADAMTS13AFPAHCYAMY2AAPOA1ARGLU1ATP10AC5C7C4A/C4BC8BCLEC11ACOL6A1COLGALT1COMPCPN1DGKQEEF1A2F2F10F13A1FBLN1FGGGCGSNH2AFVHBBHIST1H1THIST1H2BBHSPA1LIGLL1/IGLL5ITIH1ITIH2ITIH3LINC00083LRP1LUMMYH9MYL6NHSL2OR2W3PIF1PITRM1PLGPPP6R3RANRDH13SERPINA7SERPINF1SERPINF2THBS4TLN1TUBA1BTUBA4AVTNYWHAZZNF480EXOSOMES FROM HTR-8/SVneo CELLSAASDHACTN4ALDOAANXA2ANXA5ANXA6APOBARAP2ART4ATP1A1B2MBASP1BMS1C9C7orf61CD59CHMCLTCCOL12A1FLNBFSCN1GAPDHGLP2RGNAI2GNB1GNG12HBDHIST1H1DHIST1H2BDHMCN1HSP90AB1HSPB1HSPE1ITGA3ITGB1KRT9LGALS1MFGE8MIFNCLNME2NRG1PARK7PGAM1PRDX1PTGFRNRUVBL2S100A11SERPINA1SLC16A3SLC2A1STARD13SYN1TMEM262TPI1TRRAPTUBBP5UBAC2VIM

Paper: PMC4128075
